Paper: PMC6399531
Source: Rummagene, which extracts columns of genes from supplementary tables. Genes are given as human symbols even where the study used another organism, and not in the table's order.

Column: ECAM2019-8245071.nxml--Unnamed_0
Caption: for targets and signaling pathways related to mastitis. The results are shown in Tables **3**  Targets related to mastitis diseaseLTFCXCL8TLR2IL6LBPALBCCL5NOD2IL17AHPCPCSF2ICAM1CSN2LALBAOXTCXCL6CSN3SLPISTAT5A
Genes (20): ALB, CCL5, CP, CSF2, CSN2, CSN3, CXCL6, CXCL8, HP, ICAM1, IL17A, IL6, LALBA, LBP, LTF, NOD2, OXT, SLPI, STAT5A, TLR2
